Paper: PMC11616010 (part 1 of 3)
Gene lists read by software from the paper's tables and supplementary files (Rummagene). Names were converted to human gene symbols, whatever the organism studied; row order is not kept.

Column: crc-24-0310_supplementary_data_suppsft.docx-1-Target
Genes (17): CD28 B3GAT1 PTPRC PTGDR2 CD4 CEACAM8 CD38 IL7R CCR4 CD19 CD8A CCR7 NCAM1 CD14 CD27 KLRB1 CCR6

Column: crc-24-0310_data_sheet_2_suppsd2.xlsx-DE_Cluster_0_MDS_vs_AML-Column_1
Genes (2060): IDH3G TXNDC17 SERF2 USP36 N4BP2L2 IFITM2 ABL1 RPL27 GNB1 NFE2L2 TMSB10 CYRIA PRF1 SRRT SLCO3A1 YY1 MT2A COPS9 ZDHHC20 MT-ATP6 RELL1 CHD6 SRPRA GPCPD1 ITPRIP USP20 MT-CYB ARID4B PAF1 SARAF IFI27L2 TRAPPC1 RPS10 UBE2H CD37 FMNL1 PRXL2C POLE4 HLA-B TIMM8B BCAP31 TMC8 SRSF7 KIAA0232 MAN1A2 LSM6 CASK GPRIN3 CUTA RBKS D2HGDH ITGA5 DDIT3 GNPTAB AKAP9 SLA2 FNBP1 PDP1 MRPL55 NOL7 CSNK1D POLR3E ATP5MG CD2 TARDBP KLC1 NR4A2 BPTF TCF7L2 ZNF569 SRGN MICOS10 TNFAIP8 IL2RG UBE2S PSMA2 SCLT1 CDC25B FKBP4 DTHD1 USP9X PDCD4 TCF12 WDR45B FAM53B NAMPT CCL5 WASHC4 GLRX ZFP36 TRIM69 CLASP2 QTMAN RPS27L RHOF ITGAE PRPF3 RPS9 ZNF10 PLCG2 MYADM LSM1 SLC4A4 NDUFS8 CSNK1A1 TOPORS SENP5 DAD1 PNRC2 HMOX2 SEM1 TPR SLA TPRG1 DYNLRB1 RPL22 UBA52 GNG10 PDCD10 HMGN3 NDUFA13 KYAT3 EMD RPS15A NCF1 FBXO34 APMAP RPL13A ITPR1 WHAMM SLC75A1 STAG2 FOXK2 THAP1 PHF1 BEX5 PLCL2 PSMD9 BCL2 MAD1L1 CLEC2B YBX3 METTL16 TMEM59 SIRAL2 RPLP1 PHF12 ZCCHC7 DHCR7 EEF1B2 KPNA5 PPIA TIPRL S100A4 ARPC5 LIME1 KDM6B CRIPT BANF1 MED14 AHNAK GATAD2A GFPT1 FHIP2A NEK7 RNF11 UQCRB NAA10 ANKRD11 ARFGEF1 MCTS1 WIPF1 RPIA MLF1 EIF3K ASAP1 DUSP5 KGD4 ALOX5AP TRAPPC10 SURF1 BACH2 ASAH1 PSMA6 IER2 GTF2A2 PRKAR1A TNFRSF1B PAM BAZ2B DCAF6 FBXW4 CTDP1 SRSF9 MYLIP PHB1 NRIP1 ARHGAP18 CD6 HLA-DRB1 HNRNPA1 MIDN ZC3HAV1 CASP4 KMT2C METRNL RSRC2 SLAMF7 ATP5PF SBF2 COPA STRN3 RPL12 PDE7A FRYL AKAP13 SMC5 RPS11 RPS24 POP7 ANAPC16 NR4A3 CLEC2D HACD3 KLRC3 TMEM258 SPTBN4 CNOT10 SOD2 SIRT3 PARD6G GAPDH SLC2A3 SNN EIF4G3 UFD1 TNFRSF14 UBXN4 KAT2B PLCL1 HSP90AB1 SLC25A3 MRPL36 CD7 IVNS1ABP TBCB CHURC1 MAPRE2 TMEM107 PER2 SAP18 UFC1 SRP72 ATP5MK KDM2A C12orf57 ARID5B CD44 SYTL3 NDUFB4 RIPOR2 CBX3 TSPYL2 ZCCHC2 ITGAV FOXO3 SIDT1 RGS10 CLINT1 RAB27A HOMER1 TPM3 EMB TPST2 CERK CCDC186 ITGB2 RPL39 TAF7 ZDBF2 C1D ARHGDIA SH3KBP1 POLR1H YTHDC2 PHC3 SRSF4 HIRA RABGEF1 PLEKHJ1 BUD23 PNRC1 AOAH TSC22D2 ARCN1 GOLPH3 ABLIM1 NDUFA12 ADARB1 DAPK2 ANTKMT MIF4GD FKBP1A CHST12 CSNK1G2 SCMH1 SERPINB9 RNF114 ZBP1 SNRPC REV3L NDUFB3 DDX6 ARL6IP1 MRPL48 RPL38 SURF4 CST7 YLPM1 C11orf58 OXSR1 PARP4 DPP7 RPL18 PCBD1 IFI6 PLCB1 MIER1 FTL CCT5 GIMAP5 TRPC4AP NDUFB1 DDX46 PTMS SGK3 CRIM1 SYTL1 ARID4A CHMP2A PSMD13 CDC42SE2 CPD GNG5 SLC3A2 HLA-DMA REL EZH2 RPA1 PELI1 FAR1 ADAMTS17 MAP3K4 ADGRE5 ZNF655 GTF3C6 LIMD2 PPDPF NDUFA1 LMBR1 RELA LSM2 EIF3J PPP1R21 COPZ1 ARIH1 SC5D ARFGAP3 FAM32A CCNH OASL UBQLN1 TBC1D10C CRIP1 RNF38 HDIP1 LLPH UTRN PGLS CYCS FNDC3A FYRD1 KTN1 TMEM39A TRIM4 SEMA4D SF3A1 RBIS HIVEP3 IP6K1 TEX264 NASP GZMH DCAF16 SEC24B USP37 SEPTIN9 METTL26 TMBIM4 NSD3 ADNP2 OFD1 TMEM208 S1PR1 NKTR RPS15 BCL11B PDXK SUPT6H ATRAID SELENOS COX5A ATP1B3 LPAR6 CD8B PTGER2 FDFT1 H1-2 ZRANB2 USP9Y LYAR DOK2 A1BG GTF3A RPL29 ACTG1 TRPS1 RAF1 NDUFB2 NDUFB8 RPS26 SOS1 REX1BD EML4 F2R EBPL NDUFS7 STAT5B DGKH TRAT1 JUNB PPP2R2A JARID2 ASH1L CCDC91 GADD45GIP1 SH2D2A SNRPN ANKIB1 RBPJ ATP5MC2 PRELID1 ANXA7 CACYBP ATF7IP2 NPAT XRCC6 NCOA1 BOLA2 ARF4 PRKCB SIT1 RBMX ARID5A COX19 TTN SAFB2 GGA2 CEP57 ZNF706 JAK3 MPP7 SUMF1 PTGES3 TTC33 MAML2 PNN PAN3 RPL30 TMEM230 RPS19 KLF12 CPNE2 ENSA SELENOM OLA1 HSPA13 SRSF10 NSMAF TMEM87A LYST YWHAQ EVI2B RPS13 PZP PAXX SNRNP35 HCST BOLA3 DHX36 H2AC6 P2RY8 SNRPG PCMTD1 PIP4K2A UBA2 DCAF8 CCL3L1 SLIRP ZNF428 ZNF350 DUSP2 CRBN DYRK1A RAP1A RIC3 ING5 STAT5A EIF3F DUT DNAJC15 RPS20 HNRNPH1 HNRNPAB ATP6V0B NOCT RPL6 TAOK1 BDP1 NDEL1 ARHGAP25 TGFBR2 NDUFA7 BLTP1 NICOL1 PPIL4 SACM1L SLBP CYLD KRTCAP2 BORCS5 RPS12 IPO9 COG5 HLA-C MGAT4A HABP4 MTFR1 MRPL13 RPS6KA3 IWS1 NFKB1 HNRNPD COX6A1 VAPB VPS37B HBB SH3BGRL SPART SLC35D1 CMIP CEP128 IARS1 TMED2 MRPL33 FABP5 PATJ TG MRPL54 SIGIRR PRDX2 MTERF4 NECAP1 ARL2 FYTTD1 MADD CALM1 EIF4A3 COX16 TNFRSF10B FOXN3 KAT6B SERBP1 HOOK2 IFI16 SYNE2 SDCBP ETF1 MYSM1 TAX1BP1 SH3TC1 STMP1 ATP5MJ AKR7A2 CCDC107 COX6C EIF4E2 MT-CO3 BCL7C CD5 PPP1R13B RGS19 ESYT2 ARHGAP5 AP3M2 ACSL3 RGCC CCNY TES GCC2 ARMCX3 PRPF8 TGIF2 EAPP EEF1G SMURF2 TTC19 NUP98 FBXO11 CLDND1 MON2 PDIA3 PSMB2 RORA NUCKS1 UBE2A SLU7 STT3B PPP6R3 C1orf21 PCM1 NUP153 VAV3 ASXL2 DNAJC7 RASSF3 CWF19L2 SEPTIN2 DAZAP2 MRPL52 ARID1B PFDN4 EIF4A1 XPO4 DPYD TAF11 PYROXD1 VPS54 BIRC3 TRADD POLB RUBCN GNAS DEK NRBP1 RASGEF1B ABCB1 ZFYVE28 ANAPC11 DRAP1 PIBF1 MVD HPRT1 GNL3 ATP5F1E ST3GAL1 NMI WAPL INPP4A HLA-DRA PET100 RBM6 FLNA NEK1 NUP58 ENC1 WDR83OS MOB4 MED10 SIK2 RPL7A MIEN1 REV1 POLR2F SRSF2 DPM3 HLA-DPA1 SMDT1 MRPL42 LAMTOR1 CXorf38 POLR2B GUK1 PRKCH MDH2 CCDC85B PSME2 CCPG1 RAPGEF6 HMGB2 NDUFB5 SSH2 BRD1 KIF13B SNX9 DCTN3 H1-10 PPP2CA LUC7L MT-ND3 KDM5A CRY1 BTG2 FLI1 C6orf62 SELENOT CNOT4 AREG MAP1LC3A NEMF ZEB1 OCIAD2 STAG1 TOB1 CALU HNRNPR RPL13 ERH COPS4 SYPL1 TOMM5 FER THOC2 RAP1GDS1 CORO1A UQCRFS1 NHP2 USP16 SECISBP2 CD160 NTPCR OSBPL3 IL2RB FIS1 MED29 EPC2 DHRS1 SEC61G SNRPD1 BAZ1A SLC35E1 EEA1 RPL5 UBE2B SAR1A ARL17A POLR2J RPL26 ENY2 PMEPA1 MANF B4GALT1 SUZ12 PSMG2 DNAJC1 MORF4L1 SIPA1L1 PABPC4 GLS TRA2B ATP9B SAT1 LBH UBR5 PCIF1 NFU1 NR1D2 LPP SRP19 GZMK CD96 IFIT2 CARD16 ZBTB20 JMY NFKB2 MMP24OS ZC3H6 DGCR6L WDR26 CCAR1 PER1 DNAJB1 SYNRG CYBA SEC23A RPL41 NDUFC2 CAST CAMK1D CD99 RANBP2 EIF5 SOD1 UBE2Q1 ANKRD12 RPL18A SETD2 HLA-DRB5 ZNF571 SERINC1 ZFYVE27 DOCK10 EEF2 ANXA5 MAP4K4 SNRNP200 HNRNPK PTMA HAUS2 EDF1 BAX MRPS12 RBM25 GOLGB1 ANKLE2 CTR9 GRAP2 DDX3Y ABR FAM107B RELB MAPKAPK2 NUCLEOLIN XAF1 SSH1 GALNT11 SUPT5H RYBP SVIP SYAP1 TCF25 ELK4 PCSK1N STIP1 RPL19 PIK3CB MIF SLC35F1 MAN2A1 MDFIC STX5 ARPP19 RPS17 PIK3IP1 PELI2 ADD1 UBN1 YTHDC1 PATL2 TPT1 AGPAT3 TRAM1 MRPS24 MTR HTATIP2 MCTP2 PASK FAM174C NDUFB11 DUSP16 PSME4 ARPC1B EEF1D PCNX1 GPD2 NCBP2AS2 RABEP1 GPHN SERINC3 SNRPD2 IFT25 TMEM147 HIPK2 GSDMD NUCB2 GMIP ESD MAN1C1 AGPAT4 FOSL2 NDUFB10 OGT RPS27 TMEM242 THEMIS TOP1 NEU1 EIF1 MAP3K8 RPL36A A2M SAMD4B PHF3 ZFAND2A HLA-E PSMD5 S100A11 FAM120AOS CCT3 VAMP5 PPP2R5C FSAF1 OPTN SON STK10 IL32 KCTD20 CCT4 MRPS33 PSMA1 AKT3 IFRD1 STUB1 CYBC1 LGR6 BCLAF1 MNAT1 EEF1E1 NFATC1 GGA1 CD28 TUFM NR3C2 BOD1L1 ZNF148 BIN1 TNF CASP3 MTFP1 ZFP36L2 SELENOW ARRB2 PTGER4 VPS13C MAP3K5 UBE2F CCL4L2 HERPUD1 EIF5B BRD2 SRA1 BRD10 CSNK2A2 NDUFS2 NF1 JUND GLG1 MACROH2A1 IRAG2 KLRC2 C1orf56 HLA-DQA2 ADRM1 PTPRC RLIM RNF111 TUBA4A AKIRIN1 PRKCE TXNL4A MT-ND2 BIN2 UBE2L3 FBXL20 SRRM2 STARD7 SEC62 SYTL2 PITPNC1 RPS27A CTPS1 TENT4B EZR KLRB1 FAM50A PSMC2 MRPS35 KANSL3 ISG20 MBD5 USP15 TMEM259 ATF4 TMEM167B VCAM1 CISD3 SPAG9 TBL1X WSB1 POLD4 MEAF6 UFM1 TNIP3 ACAP1 NPC1 EIF4A2 MDM4 RPL8 G3BP2 CHKA IRF2BP2 BUB3 NR3C1 FKBP11 LYN DLG1 CYTH1 CGGBP1 KDM3B GALNT1 MBD2 AKNA UPF3B CEMIP2 LMAN1 ITGA4 ZFPM1 EIF3G INPP4B TRMT112 LRCH3 TAFA1 LEPROTL1 TXN RPL23 RPF1 GSTM3 LRRC47 HIKESHI ATF7IP CCNL1 ZNF540 CMSS1 MICAL2 RAB7A PFDN5 LPIN1 ZNF143 PRDM2 GSTK1 FOSB RTRAF LRRC8C HMGN1 NBEAL2 DDIT4 RBFOX2 CD8A PPP1R16B PPP1CB EXT1 ABHD2 ANKHD1 PIK3R5 RABAC1 DBI CISD1 PLCXD2 HNRNPA3 ID2 HDAC9 VCP GTF2H5 HNRNPU CD200R1 CDK2AP2 YES1 PSMB3 ZNF267 THOC7 STK4 SMCHD1 ETS1 RPL35A TESC DUSP1 NDUFB7 FYCO1 OTULINL STXBP3 MRPS31 CYTIP DYNLL1 DDX24 GZMA PLIN2 ERVK3-1 NCOR2 ARPC5L RBM38 HSPA9 KLRF1 ABCC1 MT-CO1 SVIL FYN CDKAL1 PLGRKT NCOR1 ANTXR2 USP7 BZW1 PGAP1 DLST SEC11A TGFBR3 SNX3 PPP1R2 NCK2 TMX4 ANKRD30BL CCDC93 CD52 NT5C3A FAU ETV3 POMP YPEL5 JAML THYN1 MRPL18 STIM1 DHRS7 SLFN5 APBA2 RCOR1 ARID2 RAB5IF RAB1A HUWE1 SSBP1 KRAS RNF145 EMP3 SOS2 RAN LY6E DGKQ PLEKHA3 XPO1 AHI1 RASA1 BICDL1 HIP1 RPS7 RSPRY1 SF3B5 MLLT3 SLC20A2 FBXW11 FAM169A FAM13B PRDX1 RUNX1 XPO6 CSRNP1 AVL9 IQGAP2 RPS23 PHF5A DAB1 CHMP1B KMT2A SMC3 NIPBL LGALS1 SLC38A1 LDHB S100A10 JAK1 MTMR6 PDRG1 LY9 ZEB2 SELENOK HIVEP2 TOX RANGAP1 MORF4L2 HERC3 ARHGAP26 SGCD PUM2 MTIF3 NEDD8 PREX1 CSTB UBE2K CHPT1 RAB6A BTF3 NCOA2 CTSS HSPA8 S100PBP RAB8B RAP1GAP2 SNRPF KLHL18 ZNF331 SLC25A26 TNFRSF9 GIGYF2 MXRA7 ANXA6 NPDC1 GRAMD1B SLC7A1 GLRX5 PSMB1 SIK3 TNFSF12 ISG20L2 ATP6V1F ANKRD17 RPS21 PAFAH1B1 LARP4 MCL1 PPIG TAF3 PDE4D ROCK1 RPL32 RIN3 MICOS13 ATP6V0C HECA IPMK DOCK11 FYB1 PGRMC2 SATB1 POM121C CD47 CLPP SND1 KPNA4 PAK2 IL7R CD320 CCNI NCOA3 PSMB5 TP53BP2 NAP1L4 CLK1 SH3BGRL3 DYNC1H1 XCL1 ARL6IP5 SOCS1 EPB41L5 ARHGEF7 SNRPB2 NIBAN1 SENP2 RASA3 XRCC5 TOX4 PPP1R18 STAT1 NFKBIZ IMP3 TAPBP ZNF33A CTSC RACK1 WWP1 PLXNC1 DIAPH1 CCNT2 SH2D1A CLIC3 ANKRD44 PIK3R1 CCDC7 RPSA FAM3C PDHX RC3H2 CRTAM MITD1 HSPA5 S1PR4 PRKCQ STING1 C12orf75 SREK1IP1 RWDD3 RSRP1 OST4 TTC3 MTDH BACH1 ZCRB1 OAZ1 MARK3 WDR37 PRRC2C FDX1 MRPL58 TAF1D RAB21 RHOQ BLVRB PSMD7 MT1E GNAI3 DEMA1 RPL10A TMA7 MT1F ISCA2 GLO1 SESN3 RBBP4 DDX5 MAP3K2 FAM177A1 LAMTOR2 FTH1 TC2N DTNB RPS4X ATP5IF1 KLF9 TOM1 PIN4 DYNLT3 MYH9 PDGFD RUNX3 ELMO1 CENPC UMAD1 BBLN RPS3A PSMB8 ARHGAP9 EIF4H TOR1AIP1 SERINC5 PSMA5 ZNF652 SNX25 ZKSCAN1 NDUFAF2 MRPS34 EFR3A TLN1 ZBTB7A RNASEK JMJD6 CHD1 NAA38 ECPAS AIP RNASET2 KMT2E RPL15 CREBBP SUB1 FBXW5 PDCD5 PARP8 NDUFA3 LTB CASC3 SKAP1 C1QBP GLIS3 APRT NSA2 ZNF511 MRPS30 NUTF2 EPS15 CEP78 H2AC25 LRCH1 CDC14A HSPD1 NDUFS5 LNPEP SRSF11 HIF1A IDI1 CD164 STYK1 TXLNG C19orf53 SCAF11 WNK1 H3-3A DYNLT2B NCOA7 COX6B1 KAT6A NDUFC1 PRPF38B PSME1 PCBP1 FBXL17 RNF115 CAPZA1 NKG7 ARHGAP35 SUGT1 RASA2 PPP4R3B MICAL1 TNRC6A CDV3 COXFA4 SEPTIN7 MAN1A1 IRF1 ATRX DHRS3 COX7C KCNQ5 ZMYM2 MYO9A RPL35 WTAP CD55 COMMD8 EPHA4 BET1L ESR2 SPTBN1 CNOT6L GLIPR1 GSTO1 LSM14A COG3 WDR1 DKK3 TBL1XR1 SIRPG MT-ATP8 HIGD2A ZNF184 TCEAL4 C1orf162 ZNF638 TTC39B SSNA1 PSMD14 NFATC2 TRIP12 POP5 CMC1 CLIC1 ITPKB GLUD1 CD2AP ZNF609 BTG1 SENP6 MARCHF7 CCNT1 RAP1B CD3G HLA-DPB1 MYCBP KPNB1 FILIP1L S100A6 KHDRBS1 TAGLN2 RHOH ENOSF1 TRIM44 HNRNPC RPL23A ZHX2 PBX4 GSTP1 SF3B6 GCLM AP2S1 PPM1B VAMP8 RNF168 LYSMD3 JOSD1 PTPN1 SPTAN1 CYB5R3 GPR132 PLEKHA2 TMF1 EIF1AX RBM3 ERC1 NXT1 SLK TXNIP TGFBR1 SPCS2 DCTN6 RPS28 PLXND1 USP47 PIM1 LITAF CALM2 MPZL3 STK17B MT1X SEC16A ZNF736 CEP120 KIF5B SUCLG2 ADNP LUZP1 DDX3X GOLGA8B WDR47 SDHD PIKFYVE ITM2A STAT4 RFTN1 ITCH PHF20 TGFB1 ITSN2 COPB1 RPL34 IKZF2 ICAM3 GNPTG PNKD CCDC66 THRAP3 GBF1 TMEM160 RBMS1 MRPS26 RCOR3 PARP9 GRK5 TLE5 TRIM39 FNBP4 RCAN3 VIPR2 ATP5MF MOSMO PURA ITGB7 RASGRP2 UBE2L6 ZNHIT1 NKAP RPL36 CHCHD10 TUT7 CDK5RAP2 LRIG2 CROCC AKAP17A DDX50 BLOC1S1 KANSL1 ARHGAP12 MAPK8 APOBEC3G ATXN7 CLASP1 SCAPER POLR2I RPS4Y1 AP2M1 STAT3 TSR3 PTGDR SPOCK2 UQCRQ KRT10 TRAF3IP3 NCR3 DSTN SMG6 COX17 TSTD1 RNF213 TMED7 SRP54 PPHLN1 JPT1 FHIT GSPT1 CLIP4 HNRNPUL1 RBCK1 MPC1 YWHAZ CXCR4 COMMD6 SLFN12L CREM DTYMK ERP29 UBC BTBD9 SRI SRP14 NAA50 MT-ND1 RASGRP1 CARD11 SAMHD1 FGFBP2 USP8 ANK3 TMEM50A RO60 FAM89B TIMM10B RLF CCNG1 RGS2 RAC2 TFDP2 RNF138 SNRPE ATP8A1 ERCC5 RPS8 GPR137B SIPA1 HINT1 CDKN2D SLC25A5 CHD4 TNFSF8 CFDP1 MT-ND4L PHTF2 RPL11 CDC123 GNG2 DDX17 SLTM TRIM38 USP11 SMARCA5 ARHGEF1 PFKFB3 PFDN1 ZNF250 TMEM263 POLR2L CEBPB UQCRH ARHGAP10 TPM4 HSPB1 GABARAPL1 UQCR10 CHD2 ATXN7L3B UAP1 USP22 NFYB TMEM141 FCMR PPP4R3A WDR33 NUP160 NMT1 IFITM1 COX8A MRPL34 SFMBT2 RAB10 CCL4 GNLY SS18L2 TRAPPC9 GLIPR2 PDCD1 RPS3 DENND2D CWC15 SQSTM1 DENND4A DHX16 ABRACL REXO2 ALG13 TSSC4 PTPN4 RPS5 LAX1 ZNF506 C9orf78 MRPL47 JTB IKZF3 CD3E CYTH3 TBCD COPB2 CHD3 TLK1 SF1 DGKD EPAS1 DIP2B SAMSN1 HECTD1 TRIM59 PCID2 GPBP1 CYB5A RPS25 RAPGEF2 SELENOH TMEM41B SCP2 CCDC6 MYL12A TBCA RAD21 NUFIP2 N4BP1 UBL5 NME1 B2M CPSF6 LPXN SETX CUX1 CCDC59 JMJD1C UST GZMB XBP1 GPR65 CDK6 CFL1 ATP5F1D UTY TERF2IP RILPL2 MACO1 GOLGA4 MGAT5 ZFP36L1 B3GNT2 GADD45A ZC3H13 COX7A2 RNF149 ATP5MC1 MARCHF3 TOX2 TIFA FOS PRKAR2A SAMD9 INPP5D PRDX5 RIC8A PLAAT4 PPP1R15A LCP2 HMBOX1 MAPRE1 MZT2A PSMB9 ANXA2 SYNE1 CNPY2 ARAP2 CDK17 MZT1 ATP11C MECP2 RPL37 ITGAD TALDO1 STAU1 GFOD1 RB1CC1 SGMS1 PTBP3 RNF19A SMARCA2 USP24 MAP4 HERC1 JAZF1 APBB1IP TRIM24 SLFN11 BANP DYNC1LI2 MED4 MRPL41 RRP7A PDE3B COX5B MAFF NANS LAT IL12RB2 PHACTR2 RBBP6 TRAF1 CEP350 LARP4B TRA2A EOMES TOP2B PPA1 BST2 CHST11 CCDC12 PABPC1 PDCD6 TRIO NARF ACTR2 MYO1F TXNL1 LMNA FMC1 GALNT10 SFT2D1 FUS PTPN7 MAGOH NAP1L1 PDE4B EIF4G2 SRRM1 HMCES HOPX TNKS UQCR11 CHST7 ZBTB4 MYL12B DNTTIP2 CREB1 MXI1 GPX4 BNC2 CAB39 MKLN1 BRAF RBM12 BRD4 PHACTR4 TNRC6B MARK2 MRPL51 PTPN22 TSPO PFDN2 HNRNPA0 HSPA1A DPP8 ATP5ME POLR1D PMAIP1 HLA-A RALGAPA1 CHMP5 PLEKHG1 SSBP4 FOXP1 PYURF MRPL16 HCLS1 TAF15 SDF2L1 MAP2K2 ATP1A1 TNKS2 CBLB CNPY3 PYHIN1 BCL9L SEPTIN6 SLC7A5 UBB NDUFAF4 ELL2 CCSER2 ZFAND5 HERPUD2 HDAC4 TM9SF3 KLF2 GZMM LRIG1 NBEAL1 COX7B POLR3GL FAM133B CD27 POLR2A SMAP2 RTN4 AHSA1 IDS BEX4 RETREG3 CNBP ACTN4 MYDGF HIPK1 CIRBP MIDEAS PTPMT1 IPPK UBE2D3 KLRK1 VGLL4 USP12 PHPT1 URI1 TUG1 ZNF75A RNF167 PLAAT3 DDX27 FMR1 ELOVL5 HSP90B1 ABI1 GATAD2B CCDC47 H2AJ TIPARP PARK7 PIN1 ATP11B CNOT2 EMC6 BRK1 P2RY10 NME2 SUMO1 LMBR1L ALKBH7 SEPTIN1 MBNL1 PIGP FBL PEPD NACA ETFB HACD4 ZNF451 ZBED4 NUP54 FAM199X LUC7L3 ATP5PD TGOLN2 ARPC3 PIK3AP1 COTL1 GMFG RPS6KA5 MPC2 H1-3 SSR4 CDKN1B GLCCI1 ATP6V1G1 ATXN1 NEDD9 AGTRAP SKIL OTULIN ASMTL TUT4 PFN1 WBP11 EIF6 PDXDC1 SHARPIN TENT5C ZSWIM6 MCUB IFNGR1 PHF20L1 DDX21 ANXA1 SNED1 ISG15 CKLF UBAC2 HMGN2 UBASH3A PSMD8 CEBPZ UQCC2 LAMTOR4 KLRD1 GPATCH2L FCGR3A FUBP1 ERO1B PDE4A UBE3C PACS1 GPR183 NDUFAB1 LSM7 ZFP30 GNA13 LRRFIP2 NDUFB9 KBTBD2 SELL CAMK4 USP34 NOP10 IKZF1 FIBP AGO2 TMEM256 DNAI3 SFPQ PYCARD SETD5 ZFAND3 IQGAP1 MBP HGSNAT SMAD3 MRPL11 PCGF5 SRM MAX ELOB PRMT9 TMSB4X

Column: crc-24-0310_data_sheet_2_suppsd2.xlsx-DE_Cluster_1_MDS_vs_AML-Column_1
Genes (1729): MCUB S1PR1 ANXA2 DDX24 CD47 EVL BACH2 SLC35E1 ATP5MC2 SDAD1 PDCD5 BEX5 FLNA RASA2 SELENOM PRKCQ SELPLG VSIR ZNF516 AKAP12 UBE2E3 IARS1 SRRM2 FBXO7 EIF1B TVP23C NDUFA1 ADAMTS17 NR4A1 SIT1 VWA8 ZFP36L2 BRMS1L MED29 LITAF NFE2L2 KLHL28 UTY TYW1B LMBR1 PRKAR1A CHD9 SNED1 COX16 CHST7 GZMK MORF4L2 GPRIN3 ADGRG1 PTPRM PRDX5 GIGYF2 ERP27 PLEKHA1 TBPL1 METRN IKZF3 BEX2 SAT1 EEIG2 OSTF1 MT-CO3 WDR47 PIK3R3 RAC1 CARD16 EIF5 MAP4K3 IER2 ARL6IP1 LY6E RIC8A EIF4EBP1 RAB27A LPIN2 PRDM1 RPL39 TRPM2 TRPS1 CMIP PCNX4 RASGRP1 ATRN ERO1B TMEM39A RIOK3 PPT1 GFOD1 SORL1 SCAPER RAD51B GNB1 CREBRF SESN1 MX2 MT2A NCALD SLC16A7 MAPRE2 AASS PIK3CB TRIM56 TSPO ID2 NUCB2 HAVCR2 NR3C1 SIRT3 PPP6C UPP1 COX5A CSTB IL12RB2 ECPAS RBM25 EXPH5 STAT1 WHRN NKAP TOP1 CCNI RRP12 ATP5MK IPCEF1 TBC1D2B NXF1 HLA-DQB1 HCST AAK1 DBF4 CCT3 KIR2DL3 TERF1 KCNQ5 CDYL SLC38A1 SRRT KDM2B IRAG2 VIPR2 BCLAF1 VIM CCDC93 NELL2 PPP1CB IL7R KDM2A COTL1 SWAP70 CSRNP1 ZFP36 GPR132 DTHD1 TMEM135 LIMA1 PAXX POMC LNPEP NDUFV3 EMD POLR3E BTG2 ARHGAP5 NUDT4 RPS15A PRKCH TXNIP NOL7 MYL12A DOCK3 CACYBP EMP3 MLF1 TAFA1 HOMER1 NDUFB2 TENT5C SAMSN1 STAT5B USP36 PIK3CG TIGAR PATL2 GPR18 INPP5D TRAT1 FKBP5 RPS24 COPZ1 TAOK1 ZNF428 CCT7 PIP4K2A PLEKHF1 PAK2 ARHGEF3 DHRS7 HSPH1 ZSWIM6 LDLR BCAS2 CENPP RPS20 EPB41L2 ATP5MJ CD37 SNRNP27 NPC1 GMFG ISG15 SH3BP5 ATRX BHLHE40 ABCG1 RAB3GAP1 TPM4 CHD1 RANGAP1 RALGAPA1 ARID1B SPIDR FIS1 RIN3 ZNF302 ZNF571 MEF2A ACAP1 ATF7IP2 KRTCAP2 GNAS PIN1 RASGRP2 CSNK1D ANP32A VPS13C RHOQ MRPL11 A2M ZBTB1 MOB4 TNFSF9 ZXDC B3GNT7 SYTL2 RACK1 IL15 PIN4 WDR45B KPNA2 CALCOCO1 WDR44 ATP5MF RPL36AL YPEL1 ROCK1 NAPA PRKD3 EBPL SNX25 NAP1L4 RPS25 HPCAL1 POFUT4 MGAT4A GPD2 CHURC1 SYNE2 PET100 RPS6KC1 UQCR10 GFUS ZNF276 UBL5 AKAP9 PDCD4 NICOL1 STK39 ZFAND5 TENT4A SLC7A5 NLRP1 GGA1 TRERF1 NDUFB11 HLA-DQA2 TOGARAM2 RPL30 RREB1 TRMT112 ECHDC2 MRPS6 NSRP1 RBIS MLLT3 DOCK8 FGD3 CHCHD10 SCML4 POU2F1 ASL NPEPPS ZC3HAV1 FAM53C TFG ARIH1 AFF4 PRPF38B PELI2 ELOVL6 WDR83OS ZFX FXYD7 BTBD9 KIF2A FAM32A SIGIRR IFNAR2 ADAM10 SPOCK2 CALR FER PPP1R12A ABL1 PPM1B FNDC3B GALNT11 SOD1 TNIP3 GBF1 IDS KLF9 SUN2 DENND3 GRAP2 MRPS18C NDUFB9 RASA1 USP28 SEM1 UBQLN1 ARL4C LAMTOR2 NIBAN1 PTMS ATOSA GGA2 ATP5F1E SF3B6 SEPTIN6 AGPAT4 FMNL2 LAPTM5 CLEC2B SEC11C NUCKS1 COX8A GPATCH8 PITPNC1 NEK1 LYSMD2 RP9 DGKH PIK3R1 CARD11 SURF2 HIVEP1 CLASP2 SQSTM1 PRMT9 TCF12 RAN SYNGR1 RNF213 UBN1 RPS15 SGMS1 EPB41L4A CD52 PDE4D MSL2 CATSPERB RAB9A CCL23 IKZF1 YLPM1 OSBPL8 S100A11 METTL26 TFDP2 RMC1 TRAPPC10 TPD52 EIF6 SRPRA KSR1 SNRPE LIMS1 TXN ETV6 PLCL1 RNASET2 PYROXD1 FAM177A1 SPN LMNB1 TNFSF8 BANP PSMD13 RPS10 QTGAL PFDN4 STAU2 PSMA1 EIF4G3 DDX3X ARHGEF7 CTPS1 RPL13A RUNX1 ANKRD6 SLC25A6 TNIK PPP2R2A YME1L1 MTFR1 QTMAN DYRK1A KIAA1958 LAMTOR4 PABPC1 MRPL54 CDK8 ARHGAP12 GLS RABAC1 COX7C CKLF ERICH1 ZCCHC7 CROCC BRD10 PDE3B ARHGEF9 LRRC41 CCNL1 GNL3L TRAPPC5 HSPE1 SON STK38 LTB ZNF331 NCR1 S1PR4 SLC25A3 ATP6V0E2 PGK1 SMARCA2 HINT1 MRTFA RPL7A ID1 ESR2 LRRC47 EML4 RAB1A EXOC6B MT-ND2 PSMB3 ELL2 ERGIC1 SCLT1 ERN1 LRCH1 EPHA4 CTC1 RGS1 VGLL4 CD58 BRK1 CTBP1 TIGIT SYNM SH3TC1 KLRC2 SUB1 PRKAG1 FGFR1 MTHFD1L RAP2B EXOC4 BROX GCLM PFN1 NBEAL1 COXFA4 PABIR3 RHOC LRRC8C ARF6 SLA2 CD244 WWC2 WDR3 SIDT1 ZDHHC20 CCDC167 RALGPS2 MT-CO2 WTAP CCDC144A SNRPB2 ENOSF1 SH3KBP1 PHF10 SPCS2 CELF2 ZFP30 ERCC1 CAMK4 SARAF CLK1 GLIS3 ATP6V1G1 NAMPT FRG1 MAN2A1 WDR37 CBX3 MAFF ZNF107 PCM1 KLHL4 FASLG CASP8 EAPP TAOK3 RPL36 TC2N TNFRSF10B CDK6 C1orf21 GRAMD1B OST4 JOSD1 MRPL42 CYRIA FXYD5 SMYD3 THOC7 SH2D1B SPPL3 ALKBH5 NGLY1 NFU1 NIFK ANKRD11 UBASH3B CDC37L1 ZNF350 NOCT GNAI3 RNF145 NKG7 MID2 BIN1 RPL6 TTC19 GSE1 KLF2 PRKCE SLIRP DUSP5 DSTN REL AMD1 TCEAL4 C12orf57 CCNT1 SLC38A2 KIR2DL4 GTF2A2 ABHD6 MRPL16 CD96 TCF7 SURF4 SRGN DIP2B PDGFD LIME1 ELAPOR2 ZCCHC2 PGRMC2 RAB29 HIVEP2 DBI AGO2 SRSF2 FKBP4 GSPT1 LPP SPRED1 INVS GPR183 DPYD HERPUD2 SLC2A3 NAF1 MT-ND4L USP37 KLRF1 DUSP2 COX5B PPP3R1 DNAJC24 SGCD SENP7 SEC24B HBB DHRS3 ABLIM1 MPHOSPH9 FOXK2 SYF2 TLN1 CRIM1 FNBP1 NR4A3 SNX18 NEU1 RPS23 FNIP2 CCDC97 ITPKB AKAP13 IMP3 MTAP UBAC2 COX6A1 KIF1B SYTL3 ARL17A USP16 ARL6IP5 ERAP2 RPSA NDUFA11 DDX3Y CHST11 ZNF569 ITGB2 UFD1 RETREG1 PRKAR2A ABHD17A LPAR6 DIAPH1 UBE2L6 KLRB1 MCTP2 RPTOR KLRC3 XRCC6 IFRD1 DNAJA1 DMXL1 MARK2 S100A6 ZMAT2 PHF20 RNF114 CD63 LYST CD8B ARL14EP POLB RPL18A IFITM2 STK24 SMDT1 SNRK IL21R NFIX PRKCB ESYT2 ATP1B3 BET1L EXT1 ASAP1 TMEM154 B3GNT2 PRKCA RAD21 CMTM6 ZFYVE28 RFX3 SMAD3 NRIP1 FYN KIR3DL2 YWHAH RABGEF1 CDKN2D PDCL3 IL2RG HAUS3 SNX9 ZC3H6 IL32 ANKIB1 FCGR3A NIN UCP2 PLP2 TPST1 LPCAT1 ETF1 COMMD10 OTUD4 ABR SCMH1 RELL1 CCL4L2 HDHD2 SAV1 NSUN3 SFPQ SLCO3A1 ADCY7 BNC2 ZBTB20 STYK1 PHF1 EEIG1 PNN CCL3 SMC5 ETNK1 KIF16B CEP95 PTGER4 GPR137B TES PRF1 SRSF5 NEDD9 TGFBR3 CD7 CYTH3 KLHDC1 TTC17 POM121C MYO9A SUSD6 ZBP1 VCP RGS10 LGR6 CLEC2D MAP2K6 H3-3A LMNA MARCHF3 TPST2 ANTKMT AHSA1 FHIP2A NDUFB1 STIM2 LGALS1 FAM107B DAB1 RABGAP1L TSPYL2 VCL RPL41 NCR3 ATAD2B CCL4 EMC4 TAGLN2 CDK12 H4C8 SSR4 NCOR1 DYNLRB1 SPRY2 CTDP1 ATP1B1 BUB3 IGF1R RNASEK HECTD1 FOSB FBXO34 RPAP2 PDLIM2 ASPH AOAH TMEM123 PHYKPL FCRL3 SKAP2 UST LYSMD3 UTRN MTR MS4A1 PAK1 SSH1 PRDX1 GADD45G CTNNA1 SH2D2A PRKN FEZ2 TMX4 IRF2BP2 DHX36 TNFRSF1B ATP5ME PDE4A B3GAT1 PPP1R14B TMEM14B MITD1 LDHA CD5L DUSP1 MXD4 BLVRB NDUFA3 AVEN CFAP210 ZNF830 AIG1 RHOB TAF1D YES1 RIPK2 CYSTM1 TGFB1 INPP5A PSTPIP2 ANKH RAPGEF2 DIP2C NDUFS5 IFITM3 RBM39 SLC22A15 PLCB1 SNRPD2 COPS9 POMP HNRNPD TOPORS CHD3 NAB1 RPS28 HSPB1 AREG ESR1 RNF126 RPL23 RGS2 SOAT1 NFKBIB SMG6 CCND1 SNTG2 DLG1 FOXN3 RPS19 DYNLL1 RRP15 CCNH NR3C2 ARL15 SERTAD3 GNLY ANP32B NAA50 RNF115 AKAP5 BOLA3 WDR26 LYAR COPS6 EVI5 MSN SYNE1 CERS6 HNRNPU RPS21 ATP9B MTMR6 DOCK10 ACTG1 RPS4X GOLIM4 CAMK2D ZFYVE16 IL10RA IL2RB TBCA ZNF655 LCP1 MICOS10 ITPRIP TUBA4A KANSL2 PARP8 BST2 ERCC5 KRT10 SUGP2 MIB2 PHTF2 F2R RNF19A RABL3 EIF2AK3 FOXO1 NFAT5 KLF13 CBLB TPT1 EFHD2 KDM7A SLC7A1 NUFIP2 ETV3 SYK MTMR12 TRAF3IP3 UQCR11 SETD5 PHLPP1 PSMA5 AP3M2 SLFNL1 FBXL17 IFNG GRAMD1A ELOB YBX3 GZMH ABHD3 RAPGEF5 IRF8 TMSB10 SEC61G CCR5 ITK CLIC3 CDC73 TUBA1A TERF2IP TWSG1 CAPN12 PTGES3 TLE5 ARMCX3 TSPYL4 TAGAP P2RY8 GGT7 ADAM28 ANXA6 AHI1 PRDM2 DIPK2A FAF1 PZP ARHGEF18 SLC24A3 TMA7 HLA-DRB5 SBF2 IRF4 MIEN1 NOP10 CXCR6 RDX CAMK1D CD2AP OTULIN UHRF2 CLYBL RNF130 ARID4A RPS17 PIK3R5 GIMAP7 OXNAD1 PCMTD1 CCDC91 ZNF652 LPIN1 GZMM MAPK1 TGIF2 ITM2B PDE4B SNTB2 C12orf42 PABPC4 TOMM5 CHMP1B SEC24A PLAAT3 ATXN1 NDUFB7 PLCXD2 ABHD2 CD99 GZMA ANXA5 COX7B HIP1 THOC1 EDARADD HLA-DRB1 MXI1 SSBP1 ZBTB44 HSPD1 MAGED1 LATS2 S100A10 ISG20L2 SLA NFIL3 VCAM1 APMAP CCNG1 TFDP1 LSM7 SNAPC1 PDCD1 HLA-DPB1 AHNAK THEMIS KRCC1 HSP90B1 PRRC2C STOM SLC14A1 MICAL2 PSMA2 BBX RPS6KA5 HLA-DQA1 EFR3A CBFA2T2 ST8SIA4 EIF3A HOPX SLC25A33 HIVEP3 MYH9 NFKBIA KDM6A TBL1X KAT6B ERC1 TMF1 RBM8A MIB1 NSMF CEMIP2 SCFD2 SAFB ITGB1 OXR1 NASP FAM169A ASTE1 ATP5PD GNG2 INTS6L H1-10 HIPK2 CA5B RRP7A CLIP4 PYURF RIPOR2 BANF1 SLC37A1 LSM6 TSLIG1 PNRC1 NDUFC1 VAPA GCC2 MAT2A TPRG1 RBMX TRA2A NDUFB3 GABARAPL1 CCL3L1 NAALADL2 MRPL1 DNAJC1 ZNF394 MSRA CD8A GIMAP5 GBP5 FAM3C SMS ODC1 PBXIP1 PSME2 VAMP2 TMEM107 MTFP1 ARID2 ITPR1 CAPZA1 CEP85L PDXK NCAM1 MYL12B ARPC3 TSPAN5 GTF3A NR4A2 PTPRJ PPP6R3 TLK1 LUC7L3 MRTFB MT1F GMDS JUNB RPL34 ARPC1B PHACTR2 SERBP1 SARDH PHF20L1 COX7A2 CCNY ASXL2 MAML2 RPL26 SLC45A4 SAMHD1 PSTPIP1 EOMES MAP1LC3A TBC1D5 DHRS1 NACA TPK1 FNBP4 PTK2B PTPN22 AUTS2 HOOK2 AP4S1 XCL1 ARID4B ACVR2A SMAP2 SLC3A2 S100A4 SERPINB9 CCDC138 PRKX C12orf75 IL4R RUNX2 RPL8 IGFLR1 SLC75A1 SHISAL2A IL10RB SLFN12L FRYL ST3GAL5 CDC25B CNOT6L MRPS34 NANS CD74 TSTD1 CRTAM SH2B3 RPS4Y1 ERRFI1 PACSIN2 TRIM44 USP11 BTG1 ADAM22 POLR2A CCSER2 HLA-DPA1 COMMD6 ZNHIT3 PLAAT4 ICOS STMP1 NFKB1 UBC ZNF10 SFMBT1 SAMD3 PTPRE NCOA2 IQGAP2 TUFM JUND CTNNB1 ANKRD49 NCOA7 MT-ND5 PBX3 GOLGB1 PLCG2 RPL4 TMC8 EPAS1 NAA38 IFITM1 GK5 SIK2 GPCPD1 A1BG SEPTIN7 PDLIM1 H4C3 PXN ALOX5AP DLG2 APOBEC3G MRPS35 BRAF KIF13A IRF1 KLHL24 GLIPR2 GCHFR KIR2DL1 YAF2 SNTB1 GALNT2 HERC4 KLRD1 NMRK1 MAP3K2 PTP4A2 ITSN2 KIN LENG1 ERVK3-1 FHIT H1-2 KLRK1 UBE2D3 ZMAT1 CFH ITGAD BUD23 ZHX2 ATP5PF AR MCL1 TOX CBX4 SNX3 TMSB4X C19orf53 RASA3 C1D B4GALT5 HSBP1 RPS6 RPS27 PPP3CA RBL2 BCAS4 PDE7A HUWE1 SERF2 PSMA7 PAM PLK3 TSPAN14 COX19 CD44 ZEB1 SNRPD1 TSPYL1 ADAM17 RHD PSAP MRPS31 POLR2J TSPOAP1 ANKHD1 RBM3 PSME1 ZNF92 BEX3 PER2 IPPK VPS26C RNF157 CASP4 BCCIP SEC61B HMGN2 TSHZ1 GCSAM IL18R1 FAU CIRBP CCNYL1 EPB41 SRSF11 PPP4R3A YPEL5 CASP3 TIPARP NDUFB8 SKI RPL35 FUS CEP83 FAM89B BORCS5 SENP6 MAN1A1 NUP58 HSPA8 TP53BP1 SPTAN1 C9orf85 COX6C ZFAND3 DPM3 POLR2F GAB3 SFT2D1 CXCR3 UBASH3A TTC39C RBMS2 CORO7 TMEM238 ZRANB2 TRAPPC9 BCL2L11 PSMA3 UFC1 CADM1 JAM3 PFKFB3 GAPDH ITGB7 MIF PTPRC ALG13 STARD7 ITGA5 GAS7 ITGA4 L3MBTL4 TNFRSF9 ATXN7L1 NDUFB4 METRNL TTC13 ZNF609 PIK3AP1 CAPN2 RPLP1 PRAG1 SVIL UBE2O NDUFA12 NMT1 GNAQ SSBP4 SLC4A4 NDUFA13 RPS27L DNAJB9 RAP1GAP2 ISCU DUSP6 BAX SREBF2 TMEM258 RFTN1 MGA MED14 ZNF217 CMC1 OPTN ANKS1A DTNB MGST3 AKAP7 PRIM2 POLR2I COL6A2 EPB41L5 RBM6 EPSTI1 PHACTR4 SRP14 PTBP3 ADNP CEP78 GPHN SIKE1 CCDC88A CYBA TNF ZFP36L1 MOSPD2 CD6 TMEM50A KANSL1 CFLAR BCL2 VPS37B FLI1 TGFBR2 TXK GPI CYCS CLIC1 HERC3 ATXN7 RORA CHKA RPL29 EIF4G2 BOD1L1 CTSS PEX14 MT-ATP8 TOX2 ARPP19 MACROH2A1 LILRB1 LAX1 ERP29 RNF125 TOMM6 DRAP1 RPL36A PSMB1 SIPA1L1 ADGRE5 PDPK1 PUM3 GNPTAB FTL MAGI3 JUN CD300A CCDC12 RNF38 PTPN12 XAF1 ITM2A XBP1 MYO1F DUSP16 CAND1 IDI1 TTC16 BLOC1S1 ELMO1 RPL14 IKZF2 GPATCH2 SLTM RAP1GDS1 SPATA6 ANXA1 SH3GLB1 PLXNC1 ACAP2 SPTBN4 KLF3 AMBRA1 PIM1 AMZ1 SPAG1 ETS1 CPEB3 NME2 ATP5MC3 ATP6V0E1 STAT4 NIPBL CREM UBE2E2 EIF4E3 EIF4A3 ODF2L PIP5K1A OGDH CENPC FAM13B RUNX3 SMARCA5 SIK3 CDHR3 OFD1 FLT3LG TNFAIP3 SYAP1 LYN DDX52 CD5 ARRB2 ECH1 DGKQ PDP1 ITCH TSC22D3 PCNX2 USF3 SOS1 ZNF714 MRPL58 LARGE1 COQ7 CD164 JAML RILPL2 CEBPB NFKBIZ MARK3 PDIA3 GNA13 ZNF540 ZNF37A FILIP1L ISCA1 WWOX RPS26 GOLGA4 RPS7 PPIG SETX VAV3 MT-ND3 CIB1 UBE2M WSB1 ATP5MG TTC39B ANKRD13D C11orf58 RAB8B APBA2 MED10 FOS HNRNPUL1 REEP5 EIF3K SATB1 CHPT1 SIMC1 CNN2 TAB2 MBD5 SLC25A42 CPQ DYNC2H1 PIKFYVE UBE2H RERE RCOR1 SMG7 NDUFAB1 SCARB2 TRIO CRACR2A GSTK1 HPRT1 CCDC59 CWC15 NCK2 PER1 PPP6R2 MICAL3 H2AJ NCOA1 HDAC4 ISG20 CHMP2A DYNC1H1 TENT4B BIN2 MACF1 PLEKHG1 FKBP11 CRIP1 RPS11 CNOT2 MAPK14 MCC ARAP2 ARHGAP25 PRMT2 FCRL6 PHACTR1 DIP2A MNDA KIF13B CORO1B UAP1 DNAJB6 CNOT10 ADGRG5 MLEC BMPR2 PSMB8 ATP5IF1 RPS6KA3 GRB2 S100PBP CEP57 RASSF3 PPDPF CD2 SAFB2 COX6B1 PTGDR ARHGAP9 AP2S1 ITFG1 SLK SESTD1 HELZ MACO1 STAT3 PPP2R3A INPP4B BCL7C TG RELB SUCLG2 SPART WASHC5 MT1X JARID2 PARVB PSMB9 NF1 BMAL1 ADARB1 PPIA ELOF1 ZEB2 EZR HMCES BEX4 HIC1 ACSL3 STIM1 TTC38 NDUFV2 SLAMF7 PECAM1 RPL38 SH3BGRL3 RBMS1 RPL23A BAG2 IQSEC1 LRIG1 POLR2L CUL2 DDIT4 HIPK1 CIRSR BAZ1A HSPA5 SEPTIN1 RANBP2 PSIP1 CEP120 GADD45A CAMTA1 EIF4A1 KANTR ZFPM1 BPTF MGAT5 STAG1 PNPLA8 SLC23A2 PLEKHO1 CTH HDIP1 SFMBT2 PLCL2 ZDBF2 MAGOH HBA2 SDCBP MYLIP GZMB MBNL1 CMSS1 GNG5 TTC3 DGKD B2M SMC3 GPR65 CTBP2 YY1 STAU1
